Paper: PMC12886507
Gene lists read by software from the paper's tables and supplementary files (Rummagene). Names were converted to human gene symbols, whatever the organism studied; row order is not kept.

Column: DataSheet3.pdf-5-Genes
Genes (5): NFKB1 STAT3 PIK3CG IKBKB PTPN11
